Source: Rummagene, which extracts columns of genes from supplementary tables. Genes are given as human symbols even where the study used another organism, and not in the table's order.

Genes (9): CD1A, GPANK1, PRB3, CD1C, MSH5, BAG6, C6orf47, CD1D, CLIC1
Column: ijmsv20p1247.nxml--Tea
Caption: employed by Singleton et al. 24 was utilized to measure polyphenol content. An extract (**1**)  The IC50 (mg/ml) toxicity of green and black teas in vitro. The unit of IC50 were adjusted to polyphenolic concentration (pIC50) (% of polyphenol,). Sixteen commercial tea samples belonging to the species of Camellia sinensis including green teas (G1-G8, eight samples) and black teas (R1-R8, eight samples) from central Taiwan were collected. Each tea sample (10 g) was soaked in 100 ml boiled distilled water for 10 min. The polyphenols were detected by Folin-Ciocalteu methodG1G2G3G4G5G6G7G8R1R2R3R4R5R6R7R8

Paper: PMC10542028
